Paper: PMC6906425
Gene lists read by software from the paper's tables and supplementary files (Rummagene). Names were converted to human gene symbols, whatever the organism studied; row order is not kept.

Column: 41598_2019_Article_55212.nxml--Gene
Caption: Based on the gene array results, 12 targets (TRPC1, TRPC**3**)  TaqMan primers used for the qPCR analysisYWHAZTRPA1TRPC1TRPC2TRPC3TRPC4TRPC5TRPC6TRPC7TRPM1TRPM2TRPM3TRPM4TRPM5TRPM6TRPM7TRPM8TRPML1TRPML2TRPML3PKD1TRPP1 (PKD2)TRPP2 (PKD2L1)TRPP5 (PKD2L2)TRPV1TRPV2TRPV3TRPV4TRPV5TRPV6
Genes (26): TRPC1, TRPC6, MCOLN1, TRPM6, TRPC7, PKD1, TRPC3, TRPV2, TRPV4, TRPV5, TRPM2, TRPM1, YWHAZ, TRPM3, TRPM8, TRPV6, TRPM4, TRPM5, TRPC4, TRPA1, TRPV3, MCOLN3, TRPV1, MCOLN2, TRPC5, TRPM7
